Paper: PMC3243045
Source: Rummagene, which extracts columns of genes from supplementary tables. Genes are given as human symbols even where the study used another organism, and not in the table's order.

Column: 1471-2350-12-148.nxml--Closest_Gene
Caption: Due to the sex-specific differences observed in regional fat distribution GWAS [2**4**]  Top 5 independent* SNPs associated with renal sinus fat in women (above) and men (below)ClosestGeneCENTG2CHD1ARHGAP20C6orf191AICDATGM1TANC1NR3C2ATP1A1OR10G3
Genes (15): ARHGAP20, CHL1, FCRL5, GLT1D1, GPC6, IRX6, KIF17, MRM1, PDE2A, PRCP, SLC15A4, TIAM1, TJP2, TM9SF2, TMEM244

Column: 1471-2350-12-148.nxml--Unnamed_3
Genes (10): AGAP1, AICDA, ARHGAP20, ATP1A1, CHD1, NR3C2, OR10G3, TANC1, TGM1, TMEM244
